Gene lists read by software from the paper's tables and supplementary files (Rummagene). Names were converted to human gene symbols, whatever the organism studied; row order is not kept.

Genes (8): MLH1, MLH3, MSH2, MSH3, MSH4, MSH5, MSH6, PMS1
Column: mmc2.docx-0-Genes

Genes (6): MLH1, MLH3, MSH2, MSH4, MSH5, PMS1
Column: mmc2.docx-2-Genes; mmc2.docx-3-Genes; mmc2.docx-4-Genes; mmc2.docx-5-Genes; mmc2.docx-9-Genes

Paper: PMC12624588
